Source: Rummagene, which extracts columns of genes from supplementary tables. Genes are given as human symbols even where the study used another organism, and not in the table's order.

Genes (662): A1CF, ABI1, ABL1, ABL2, ACKR3, ACSL3, ACSL6, ACVR1, ACVR2A, AFDN, AFF1, AFF3, AFF4, AKAP9, AKT1, AKT2, AKT3, ALDH2, ALK, ANK1, APC, APOBEC3B, ARHGAP26, ARHGAP5, ARHGEF10, ARHGEF10L, ARHGEF12, ARID1A, ARID1B, ARID2, ARNT, ASPSCR1, ASXL1, ASXL2, ATF1, ATIC, ATM, ATP1A1, ATR, AXIN1, AXIN2, B2M, BAP1, BARD1, BAX, BAZ1A, BCL10, BCL11A, BCL11B, BCL2, BCL2L12, BCL3, BCL6, BCL7A, BCL9, BCL9L, BCLAF1, BCR, BIRC3, BIRC6, BLM, BMP5, BMPR1A, BRAF, BRCA1, BRCA2, BRD3, BRD4, BRIP1, BTG1, BUB1B, CACNA1D, CALR, CAMTA1, CANT1, CARD11, CARS1, CASP3, CASP8, CASP9, CBFA2T3, CBFB, CBL, CBLB, CBLC, CCDC6, CCNB1IP1, CCNC, CCND1, CCND2, CCND3, CCNE1, CCR4, CCR7, CD209, CD274, CD28, CD74, CD79A, CD79B, CDC73, CDH1, CDH10, CDH11, CDH17, CDK12, CDK4, CDK6, CDKN1A, CDKN1B, CDKN2A, CDKN2C, CDX2, CEBPA, CEP43, CEP89, CHCHD7, CHD2, CHD4, CHEK2, CHIC2, CHST11, CIC, CIITA, CLIP1, CLP1, CLTC, CLTCL1, CNBD1, CNBP, CNOT3, CNTNAP2, CNTRL, COL1A1, COL2A1, COL3A1, COX6C, CPEB3, CREB1, CREB3L1, CREB3L2, CREBBP, CRNKL1, CRTC1, CRTC3, CSF1R, CSF3R, CSMD3, CTCF, CTNNA2, CTNNB1, CTNND1, CTNND2, CUL3, CUX1, CXCR4, CYLD, CYP2C8, CYSLTR2, DAXX, DCC, DCTN1, DDB2, DDIT3, DDR2, DDX10, DDX5, DDX6, DEK, DGCR8, DICER1, DNAJB1, DNM2, DNMT3A, DROSHA, EBF1, ECT2L, EED, EGFR, EIF3E, EIF4A2, ELF3, ELK4, ELL, ELN, EML4, EP300, EPAS1, EPHA3, EPHA7, EPS15, ERBB2, ERBB3, ERBB4, ERC1, ERCC2, ERCC3, ERCC4, ERCC5, ERG, ESR1, ETNK1, ETV1, ETV4, ETV5, ETV6, EWSR1, EXT1, EXT2, EZH2, EZR, FAM131B, FAM135B, FANCA, FANCC, FANCD2, FANCE, FANCF, FANCG, FAS, FAT1, FAT3, FAT4, FBLN2, FBXO11, FBXW7, FCGR2B, FCRL4, FEN1, FES, FEV, FGFR1, FGFR2, FGFR3, FGFR4, FH, FHIT, FIP1L1, FKBP9, FLCN, FLI1, FLT3, FLT4, FNBP1, FOXA1, FOXL2, FOXO1, FOXO3, FOXP1, FOXR1, FSTL3, FUBP1, FUS, GAS7, GATA2, GATA3, GLI1, GMPS, GNA11, GNAQ, GNAS, GOLGA5, GOPC, GPC5, GPHN, GRIN2A, GRM3, H3-3A, H3-3B, HERPUD1, HEY1, HIF1A, HIP1, HLA-A, HLF, HMGA1, HMGA2, HNF1A, HNRNPA2B1, HOOK3, HOXA11, HOXA13, HOXA9, HOXC11, HOXC13, HOXD11, HOXD13, HRAS, HSP90AA1, HSP90AB1, ID3, IDH1, IDH2, IGF2BP2, IKBKB, IKZF1, IL2, IL21R, IL6ST, IL7R, IRF4, ISX, ITGAV, ITK, JAK1, JAK2, JAK3, JAZF1, JUN, KAT6A, KAT6B, KAT7, KCNJ5, KDM5A, KDR, KDSR, KEAP1, KIAA1549, KIF5B, KIT, KLF4, KLF6, KLK2, KMT2A, KMT2C, KMT2D, KNL1, KNSTRN, KRAS, KTN1, LARP4B, LASP1, LATS1, LATS2, LCK, LCP1, LEF1, LEPROTL1, LHFPL6, LIFR, LMNA, LMO1, LMO2, LPP, LRIG3, LRP1B, LSM14A, LYL1, LZTR1, MACC1, MAF, MAFB, MALT1, MAML2, MAP2K1, MAP2K2, MAP2K4, MAP3K1, MAP3K13, MAPK1, MAX, MB21D2, MDM2, MDM4, MECOM, MEN1, MET, MGMT, MITF, MLF1, MLH1, MLLT1, MLLT10, MLLT11, MLLT3, MLLT6, MN1, MNX1, MPL, MRTFA, MSH2, MSH6, MSI2, MTOR, MUC1, MUC16, MUC4, MUTYH, MYB, MYC, MYCL, MYCN, MYD88, MYH11, MYH9, MYO5A, MYOD1, N4BP2, NAB2, NACA, NBEA, NBN, NCKIPSD, NCOA1, NCOA2, NCOA4, NCOR1, NCOR2, NDRG1, NF1, NFE2L2, NFKB2, NFKBIE, NIN, NKX2-1, NOTCH1, NOTCH2, NPM1, NR4A3, NRAS, NRG1, NSD1, NSD2, NSD3, NT5C2, NTHL1, NTRK1, NTRK3, NUMA1, NUP214, NUP98, NUTM1, NUTM2B, NUTM2D, OLIG2, OMD, PABPC1, PAFAH1B2, PALB2, PATZ1, PAX3, PAX5, PAX7, PAX8, PBRM1, PBX1, PCBP1, PCM1, PDCD1LG2, PDE4DIP, PDGFB, PDGFRA, PDGFRB, PER1, PHOX2B, PICALM, PIERCE2, PIK3CA, PIK3CB, PIK3R1, PIM1, PLAG1, PLCG1, PML, PMS1, PMS2, POLD1, POLE, POLG, POLQ, POT1, POU2AF1, POU5F1, PPARG, PPFIBP1, PPM1D, PPP2R1A, PPP6C, PRCC, PRDM1, PRDM16, PRDM2, PREX2, PRF1, PRKACA, PRKAR1A, PRKCB, PRPF40B, PRRX1, PSIP1, PTCH1, PTEN, PTK6, PTPN11, PTPN13, PTPN6, PTPRB, PTPRC, PTPRD, PTPRK, PTPRT, PWWP2A, QKI, RABEP1, RAC1, RAD17, RAD21, RAD51B, RAF1, RALGDS, RANBP2, RAP1GDS1, RARA, RB1, RBM15, RECQL4, REL, RET, RFWD3, RGPD3, RGS7, RHOA, RHOH, RMI2, RNF213, RNF43, ROBO2, ROS1, RPL22, RPL5, RPN1, RSPO2, RSPO3, RUNX1, RUNX1T1, S100A7, SALL4, SBDS, SDC4, SDHA, SDHAF2, SDHB, SDHC, SDHD, SET, SETBP1, SETD1B, SETD2, SETDB1, SF3B1, SFPQ, SFRP4, SGK1, SH2B3, SH3GL1, SHTN1, SIRPA, SIX1, SIX2, SKI, SLC34A2, SLC45A3, SMAD2, SMAD3, SMAD4, SMARCA4, SMARCB1, SMARCD1, SMARCE1, SMO, SND1, SNX29, SOCS1, SOX2, SOX21, SPECC1, SPEN, SPOP, SRC, SRGAP3, SRSF2, SRSF3, SS18, SS18L1, STAG1, STAT3, STAT5B, STAT6, STIL, STK11, STRN, SUFU, SUZ12, SYK, TAF15, TAL1, TAL2, TBL1XR1, TBX3, TCEA1, TCF12, TCF3, TCF7L2, TCL1A, TEC, TENT5C, TERT, TET1, TET2, TFEB, TFG, TFPT, TFRC, TGFBR2, THRAP3, TLX1, TLX3, TMEM127, TMPRSS2, TNC, TNFAIP3, TNFRSF14, TOP1, TP53, TP63, TPM3, TPM4, TPR, TRAF7, TRIM24, TRIM27, TRIM33, TRIP11, TRRAP, TSC1, TSC2, TSHR, U2AF1, UBR5, USP44, USP6, USP8, VAV1, VHL, VTI1A, WDCP, WIF1, WNK2, WRN, WT1, WWTR1, XPA, XPC, XPO1, YWHAE, ZBTB16, ZCCHC8, ZEB1, ZFHX3, ZMYM2, ZNF384, ZNRF3
Column: 13073_2023_1280_MOESM1_ESM.xlsx-Table_S6-Unnamed_1

Genes (712): AAK1, AARD, ACAN, ACSL3, ACTA2, ACTB, ACTG1, ACTG2, ACTN1, ADARB2, ADCY8, ADCYAP1R1, ADGRL3, ADHFE1, ADRB3, AFF3, AGAP1, AIFM3, AKT1, ALDH1A3, ALDOB, ALK, ALX3, ALX4, AMER2, AMOT, AMPH, ANK1, ANKMY1, ANKRD55, ANO2, APBB2, APCDD1L, APOA4, ARAP1, ARHGAP25, ARHGAP39, ARHGEF26, ARHGEF4, ARID2, ARL10, ARPC5L, ARPP21, ARSD, ASCL4, ASXL2, ATF4, ATG4A, ATIC, ATP10A, ATP1A1, ATP8A2, ATXN1, AUTS2, AXIN1, B2M, BACH2, BAX, BCAM, BCL3, BCOR, BCORL1, BEND4, BFSP1, BHLHA9, BIRC3, BNC1, BRAF, BRD3, BRINP2, BUB1B, C12orf56, C16orf54, C1QTNF9, C1orf162, C8orf34, CA10, CACNG8, CALD1, CARD14, CBLB, CCDC178, CCDC179, CCDC181, CCDC22, CCDC6, CCM2, CCNA1, CCR7, CD180, CD8A, CDCA4, CDH22, CDHR5, CDK6, CDO1, CDX1, CEACAM5, CELF2, CELF4, CFAP20DC, CFAP46, CFL1, CHD2, CHD7, CHL1, CHORDC1, CHST11, CHST2, CIC, CKB, CLCA1, CLDN15, CNGA3, CNMD, CNN1, CNRIP1, CNTN1, COL14A1, COL25A1, COL3A1, COL4A1, COL4A2, COL6A1, COL6A2, COL9A1, COLGALT2, COX7B, CPQ, CPXM1, CREB1, CRHR2, CRISPLD1, CSRP1, CTNND2, CUL4B, CUX2, CXCR4, CYP3A4, DAAM2, DAB1, DBX1, DDIT4, DEFA5, DEFA6, DENND3, DES, DGKG, DIAPH2, DKK3, DLX5, DMKN, DNAAF5, DNAH11, DNMT3A, DOCK2, DOCK8, DOK6, DPF3, DRD5, DST, DSTN, DUXA, DYNLT5, DYSF, EBP, EDNRB, EED, EEF1A1, EEPD1, EFEMP1, EFNB1, EIF4G2, ELAVL4, ELL3, ELMO1, EOLA1, EPAS1, EPC1, EPCAM, EPHB3, EPS8L1, ERBB3, ERVV-2, ESM1, ETV1, ETV6, EVL, EVX2, EYA4, FABP1, FAM156A, FAM162B, FAM50B, FAT3, FAT4, FAU, FBLIM1, FBLL1, FBN2, FBXL7, FBXO39, FBXW7, FCGRT, FEZF2, FGF12, FGF3, FGFR2, FHIT, FIGLA, FIGN, FIS1, FLNC, FMNL1, FOXF1, FOXO4, FRMD4A, FTH1, FTL, FTSJ1, FXN, FXYD3, FZD1, FZR1, GAB3, GABRB3, GABRG3, GAD2, GAL3ST2, GALNT14, GALNT15, GALNT17, GALR1, GDAP1L1, GDF6, GHSR, GK, GLB1L3, GLRA3, GMPS, GNA13, GNL3, GPC6, GPR137B, GPR141, GPR26, GPR83, GPX5, GRIA2, GRIN2A, GRM3, GSC2, GSG1L, H6PD, HCN1, HCRTR2, HDAC10, HDAC6, HDAC8, HDAC9, HELZ2, HEPACAM, HERC2, HHAT, HJURP, HLF, HOPX, HOXC12, HPS4, HS3ST4, HTR1E, HYDIN, IFNGR1, IGSF1, IGSF21, INA, INTS7, INTS8, IRF4, IRGC, IRX1, IRX4, IRX6, ITGA4, ITM2C, ITPKB, ITPR2, JADE3, JARID2, JCHAIN, KAZN, KCNA1, KCNA5, KCNC2, KCNF1, KCNH7, KCNIP4, KCNK3, KCNQ5, KCTD8, KDR, KIF13A, KIF4A, KLK10, KRABD3, KRAS, KRT19, KRT8, LAMB1, LCP1, LCT, LDLRAD2, LGALS3, LGALS4, LHFPL2, LHFPL6, LIAT1, LMO2, LMX1A, LORICRIN, LRP1B, LRRC38, LRRC3B, LTBP4, LVRN, MAD1L1, MAGED2, MAGT1, MAJIN, MAL, MAML3, MAP3K4, MAP3K6, MARCHF11, MDFI, MDM4, MEIOB, MEIOC, MEP1A, METRNL, MEX3A, MIB2, MID1, MID2, MIMS2, MLF1, MLNR, MMGT1, MMP23B, MORC4, MOSPD1, MPDZ, MPHOSPH9, MRPL49, MRPS22, MRTFA, MT2A, MTHFD1L, MTMR7, MYH11, MYL6, MYL6B, MYLK, MYO1B, MYO1G, MYO9B, MYOD1, NALCN, NALF1, NBEA, NCAM2, NCAPH, NCKAP1L, NCR2, NDUFA1, NDUFB11, NECTIN1, NEFL, NEK6, NELL1, NEUROD1, NEUROG1, NFE2L2, NFIB, NFYA, NIN, NKAP, NONO, NPFFR1, NPTX2, NPY, NR2C1, NRG1, NSMCE2, NTM, NTN1, NUAK2, NUDCD1, NUP98, NUPR2, NXPH1, OGFOD3, OLFM4, OPCML, OPHN1, OPRK1, OSBP2, OSBPL3, PABPC3, PAN2, PAPOLA, PAQR4, PAQR9, PAX5, PBDC1, PBRM1, PCDH10, PCDH15, PCDH8, PCLO, PDE10A, PDE7B, PDX1, PEX16, PEX5L, PFN1, PHF14, PHGR1, PHKA1, PHKA2, PHOX2A, PHOX2B, PIGA, PIGR, PIK3CA, PIK3R5, PIM2, PITPNC1, PITX1, PLEKHG4B, PML, PMVK, POFUT1, POLG, POLR1B, PPFIA1, PPFIA4, PPIA, PPP1R16B, PPP1R2C, PPP1R3C, PPP2R5C, PPP6C, PPRC1, PQBP1, PRAP1, PRDM12, PRDM13, PRDM14, PREX2, PRF1, PRKCB, PRPF6, PRRX1, PRSS23, PSMA7, PTAR1, PTGIS, PTGR1, PTPRD, PTPRG, PTPRJ, PTPRR, PTPRT, QTGAL, RAB33A, RAB7A, RAD51B, RALGDS, RAP2B, RASGRF1, RASGRP3, RBFOX1, RBM15, RBM3, RBM33, RBM38, RBMX, RBPJ, RELN, REPIN1, RGS20, RIC3, RIMS2, RIMS4, RIPPLY3, RNF128, RNF150, RNF220, RP2, RPL10, RPL13, RPL13A, RPL26, RPL28, RPL30, RPL31, RPL35, RPL37A, RPL38, RPL41, RPL5, RPLP2, RPS10-NUDT3, RPS11, RPS15A, RPS16, RPS18, RPS20, RPS23, RPS24, RPS27, RPS3, RPS3A, RPS5, RPS6, RPS6KA2, RPTOR, RRAGB, RSPO2, RSPO3, RUNX1, RXFP3, RYR2, S100A5, S100A6, SALL1, SAT1, SCML1, SDHB, SELENBP1, SELENOV, SEMA4D, SERF2, SFMBT2, SFRP1, SGCD, SGCG, SGK1, SHISA2, SHISAL2B, SIK3, SIM1, SIM2, SIX6, SKA3, SLAMF8, SLC12A8, SLC13A2, SLC16A12, SLC16A2, SLC17A9, SLC1A4, SLC25A32, SLC25A53, SLC26A3, SLC30A1, SLC32A1, SLC35A2, SLC35F1, SLC35F3, SLC5A1, SLC6A11, SLC6A15, SLC6A17, SLC6A3, SLC8A1, SLC9A6, SLIT2, SLITRK1, SLX4IP, SMAD4, SMARCA4, SMIM23, SMIM24, SMIM3, SMTN, SNAP91, SND1, SNRK, SNRPE, SNTG1, SNX32, SORCS1, SOX11, SOX21, SOX9, SPART, SPDYA, SPN, SPOCK1, SPTBN4, SRI, SSR4, SST, SSUH2, STIL, SUSD5, SYN3, SYNE1, SYNPO, SYT10, SYT7, SYT9, TAF1, TAFA4, TAFA5, TBC1D28, TBCD, TBR1, TBX15, TBX18, TBX4, TCEAL1, TCERG1L, TCF21, TCF24, TEAD4, TEKTIP1, TFPI2, TFRC, THBD, TIAM2, TIMP2, TMEM132C, TMEM132E, TMEM215, TMEM64, TMSB10, TMSB15A, TNFAIP8, TOX2, TP63, TPM1, TPM2, TPM4, TPT1, TRABD2B, TRERF1, TRHDE, TRIB3, TRIM55, TRIM67, TRMO, TRMT2A, TRPC6, TRPM2, TSPAN8, TTLL4, TTLL6, TUSC3, TWIST1, UBC, UBE2L6, UCK2, UGT1A8, UNC5C, UNC80, UPF3B, USH1C, USP44, UTP14A, UTP25, UXT, VEGFC, VGLL4, VILL, VMP1, VNN1, VPS52, VSTM2A, VSX1, VSX2, WDR44, WNT5B, XKR4, XKRX, YAE1, YPEL3, YWHAE, ZBTB33, ZC3HC1, ZDHHC14, ZDHHC8, ZFPM2, ZIK1, ZNF132, ZNF135, ZNF331, ZNF334, ZNF415, ZNF529, ZNF565, ZNF568, ZNF578, ZNF608, ZNF630, ZNF674, ZNF81, ZNF880, ZSWIM2, ZYG11A
Column: 13073_2023_1280_MOESM1_ESM.xlsx-Table_S7-Unnamed_1

Genes (197): ACTA2, ACTB, ACTG1, ACTG2, ACTN1, AFF3, AKT1, ALDOB, APOA4, ARID2, ASXL2, ATF4, ATIC, ATP1A1, B2M, BAX, BCAM, BCCIP, BCL3, BIRC3, BRD3, BUB1B, CA2, CALD1, CCDC6, CDCA4, CDHR5, CDK6, CEACAM5, CFL1, CHD2, CHD7, CHORDC1, CHST11, CIC, CKB, CLCA1, CLDN15, CNN1, COL3A1, COL6A1, COL6A2, CREB1, CSRP1, CYP3A4, DEFA5, DEFA6, DES, DNMT3A, DSTN, EED, EEF1A1, EEPD1, EIF4G2, EPAS1, EPCAM, ERBB3, ETV1, ETV4, ETV6, FABP1, FANCI, FAU, FCGRT, FGFR2, FHIT, FTH1, FTL, FXN, FXYD3, GMPS, GRM3, HDAC10, HELZ2, HJURP, HLF, HPS4, INTS7, ITM2C, JCHAIN, KAT6A, KLK10, KRAS, KRT19, LCP1, LCT, LGALS3, LGALS4, LMNA, LMO2, MDM4, MEP1A, MFSD12, MLF1, MRTFA, MYH11, MYL6, MYL9, MYLK, MYOD1, NCAPH, NCOA4, NDE1, NFE2L2, NFIB, NFYA, NR2C1, NUDCD1, OLFM4, PAN2, PAQR4, PBRM1, PDE4DIP, PEX16, PFN1, PHF14, PHGR1, PIGR, PML, POLG, POLR1B, PPIA, PPP6C, PPRC1, PRAP1, PRF1, PTGR1, PTPRD, RAD51B, RALGDS, RBM15, RBP2, RPL13, RPL13A, RPL26, RPL28, RPL30, RPL31, RPL35, RPL37A, RPL38, RPL41, RPL5, RPLP2, RPS10, RPS11, RPS15A, RPS16, RPS18, RPS20, RPS21, RPS23, RPS24, RPS27, RPS3, RPS3A, RPS5, RPS6, RSPO3, S100A6, SDHB, SELENBP1, SERF2, SGK1, SKA3, SLC13A2, SLC26A3, SLC5A1, SMARCA4, SMARCB1, SMIM24, SMTN, SRI, SS18L1, STIL, SYT7, TAGLN, TEAD4, TFRC, TMSB10, TNC, TP63, TPM1, TPM2, TPM4, TPT1, TRIB3, TRMT2A, TRPM2, TSPAN8, TTLL4, UBC, UTP25, VNN1, YWHAE, ZDHHC8, ZNF331
Column: 13073_2023_1280_MOESM1_ESM.xlsx-Table_S8-Unnamed_1

Genes (659): A1CF, AARD, ABHD17C, ABI1, ABL1, ACKR3, ACSL3, ADAMTS5, ADARB2, ADCY8, ADHFE1, ADRA1B, AFDN, AFF3, AGAP1, AGPAT2, AIFM3, AKAP9, AKR1C4, AKT1, AKT2, ALDH2, ALK, ALPI, ALX4, AMER2, AMPH, ANK1, ANKMY1, ANO2, ANTXR1, APBB2, APC2, APCDD1L, AQP5, ARHGAP25, ARHGAP26, ARHGAP39, ARHGAP40, ARHGEF10, ARHGEF12, ARHGEF4, ARID1A, ARID2, ARPP21, ASCL1, ASCL4, ASXL1, ASXL2, ATIC, ATP1A1, ATP8A2, ATP8B1, AXIN1, BAP1, BAX, BCL3, BCL6, BCLAF1, BDH1, BIRC3, BMP3, BMPR1A, BNC1, BRAF, BRD3, BRINP2, BTC, C16orf54, C20orf202, C6orf15, CA10, CA4, CA7, CACNG3, CACNG8, CALCA, CAMTA1, CANT1, CAPN3, CAPN8, CBLB, CCDC178, CCDC6, CCNA1, CCNB1IP1, CCND3, CCR7, CD209, CD274, CD74, CD8A, CDC42EP5, CDH10, CDH11, CDK6, CDKN2C, CDO1, CDX1, CDX2, CELF4, CEP43, CHD2, CHD4, CHN1, CHST2, CIC, CKMT1A, CLDN9, CLP1, CLTCL1, CNGA3, CNMD, CNTNAP2, CNTRL, COL25A1, COL3A1, COL4A1, COL4A2, COX6C, CPEB3, CPNE4, CREB3L2, CSF1R, CSGALNACT1, CSMD3, CST1, CST2, CST4, CTNND2, CTTN, CUL3, CUX2, CXCR4, CYP2C8, CYTH2, DCC, DDX10, DDX6, DES, DGCR8, DHX35, DIP2C, DIRAS1, DLGAP4, DLX5, DMRT1, DNAAF5, DNAH11, DNAJB1, DNM2, DOCK1, DOK6, DYNC2I1, DYSF, EBF1, EDAR, EDNRB, EED, EFEMP1, EHMT1, EIF3E, EIF4A2, ELAVL4, ELN, EMILIN3, EML4, EN2, ENTPD8, EPAS1, EPHA7, EPHX3, EPS15, ERBB3, ERC1, ERG, ERVV-2, ETHE1, ETV6, EVA1A, EVL, EVX2, EYA4, F12, FAM131B, FAM135B, FAM162B, FAM50B, FANCD2, FBLN2, FBXL7, FBXO11, FBXO39, FBXW7, FEZF1, FEZF2, FGF12, FGFR4, FH, FHIT, FIGLA, FKBP9, FLCN, FLT1, FLT4, FOXF1, FOXI2, FOXP1, FOXP4, FRMD4B, FURIN, FUS, GABRB3, GABRD, GAD2, GAL3ST2, GALNT17, GALR1, GALR2, GARIN1A, GAS7, GATM, GBX2, GDAP1L1, GDF6, GDNF, GHSR, GIP, GLRA3, GMPS, GNAS, GOLGA5, GPALPP1, GPR12, GPR141, GPR26, GPR83, GPX5, GRIA2, GRIK1, GRIN2A, GRM3, GRM7, GSE1, GSG1L, GSX1, H4C6, H6PD, HAND1, HCN1, HCRTR2, HDAC4, HLA-A, HLF, HNF1A, HOXA11, HOXA13, HOXD12, HOXD3, HRCT1, HS3ST4, HSP90AB1, HTR1E, IDH2, IER3, IFITM1, IGLON5, IKBKB, IKZF1, INA, IRF4, IRX4, IRX6, ITGA8, ITPKB, ITPR2, JAK2, JCHAIN, KCNA1, KCNAB1, KCNC2, KCNH7, KCNIP4, KCNJ12, KCNJ5, KCNK3, KCNT1, KCTD8, KDR, KDSR, KEAP1, KIAA0930, KLF12, KLK2, KLK6, KLK8, KLK9, KMT2C, KRABD3, KRAS, KRT75, KTN1, KY, LARP4B, LAT2, LCK, LEPROTL1, LHFPL6, LHX5, LIFR, LMNA, LMO2, LONRF2, LPGAT1, LPP, LRIG3, LRP1B, LSM14A, LTBP4, LVRN, LY6H, LYL1, LYPD8, MAFB, MAL, MAML3, MAP1LC3A, MAP2K4, MAP3K8, MARCHF11, MCIDAS, MCRS1, MDFI, MDM2, MDM4, MECOM, MEIOB, MEIOC, METTL24, MIER3, MITF, MLNR, MRTFA, MSI2, MTMR7, MUC2, MYD88, MYH11, MYO1B, MYO1D, MYO1G, MYO5A, MYOD1, MYOF, NAGS, NALCN, NALF1, NBEA, NCAM2, NCOR1, NCR2, NDRG1, NEUROD1, NFATC2, NFATC4, NFIA, NFIB, NFKB2, NKX2-4, NOS1, NPAS3, NPFFR1, NPR3, NPTX2, NPY, NR2E1, NR2F2, NRARP, NRAS, NRG1, NSD1, NSD3, NT5C2, NT5DC3, NTRK3, NUDT12, NUP214, NUPR2, NXPE1, NXPH1, OGFOD3, OLFM1, OPCML, OPRK1, OSBP2, OSBPL3, OTOP2, OTX1, PABPC3, PAFAH1B2, PAQR9, PATZ1, PAX5, PAX7, PAX8, PBX1, PC, PCDH17, PDCD1LG2, PDCD6IP, PDE10A, PDE1C, PDE9A, PDX1, PEX5L, PHOX2A, PHOX2B, PICALM, PIGZ, PIK3CG, PIK3R5, PIM1, PITX1, PLAG1, PLEKHF2, PML, PNMA8A, PNPLA5, POLQ, POU5F1, PPARG, PPFIA1, PPP2R1A, PPP6C, PRDM1, PRDM14, PREX2, PRF1, PRIMA1, PRKACA, PRKAG2, PRPF6, PRRG2, PRRX1, PSD4, PSMA7, PTDSS2, PTGIS, PTK6, PTPRD, PTPRJ, PTPRN2, PTPRR, PTPRT, PWWP2A, PXN, RAC1, RAD51B, RAF1, RALGDS, RANBP2, RASGRF1, RASSF5, RAX, RBM15, RBM33, RBM38, RBMS1, RBPJ, RELN, RET, RGPD3, RGS20, RHOH, RIC3, RIMS2, RIMS4, RMI2, RNASE1, RNF43, ROS1, RP1, RPL22, RPL5, RPS6KA1, RPS6KA2, RSPO2, RSPO3, RYR1, RYR2, SALL1, SALL4, SAXO6, SBDS, SCT, SDC2, SDC4, SDHB, SDHC, SEPTIN9, SERPINA4, SERTM1, SETBP1, SETD1B, SETD2, SFRP1, SFRP2, SFRP4, SFTA2, SGCD, SGCG, SGK1, SH2B3, SH2D2A, SH3GL1, SHISA2, SIM1, SIM2, SIRPA, SIRT6, SIX3, SKOR1, SLC17A9, SLC22A2, SLC26A2, SLC26A3, SLC30A4, SLC32A1, SLC35F1, SLC35F3, SLC39A10, SLC45A3, SLC46A2, SLC6A11, SLC6A15, SLC6A17, SLC6A3, SLC8A1, SLIT2, SLITRK1, SMAD3, SMARCA4, SMARCE1, SMIM23, SMO, SMTN, SNAP91, SNRK, SNRPE, SOCS1, SORCS1, SOX11, SOX14, SOX17, SOX21, SPDYA, SPECC1, SPSB4, SPTBN4, SRC, SRI, SRSF3, SS18, SST, STAC2, STAG1, STARD13, STAT5B, STAT6, STIL, SUZ12, SYK, SYNPO, SYT10, TACR2, TAFA2, TAFA4, TAL2, TBC1D16, TBC1D28, TBCD, TBR1, TBX15, TCERG1L, TCF21, TCF24, TCF7L2, TENT5C, TERT, TFAP2D, TFDP1, TFG, TFPI2, TFRC, THBD, TLX3, TMEM108, TMEM127, TMEM132C, TMEM132E, TMEM141, TMEM215, TMPRSS2, TNFAIP3, TOX2, TP63, TPM3, TPM4, TRIM27, TRIM46, TSC2, TSPAN11, TUSC3, TWIST1, UBE3C, UBE4B, UBR5, UNC80, URI1, USH1C, USH1G, USP44, USP6, USP8, VAV1, VHL, VMP1, VSTM2A, VSX1, WDR70, WFIKKN2, WT1, WWTR1, XKR4, XRN2, YAE1, YWHAE, ZBTB16, ZCCHC2, ZIC1, ZIK1, ZNF132, ZNF135, ZNF232, ZNF331, ZNF334, ZNF384, ZNF429, ZNF521, ZNF565, ZNF568, ZNF578, ZNF608, ZNF624, ZNF671, ZNF717, ZNF814, ZSCAN18, ZYG11A
Column: 13073_2023_1280_MOESM1_ESM.xlsx-Table_S9-Unnamed_1

Genes (275): A1CF, ABI1, ABL1, ACKR3, ACSL3, AFDN, AFF3, AKAP9, AKT1, AKT2, ALDH2, ALK, ANK1, ARHGAP26, ARHGEF10, ARHGEF12, ARID1A, ARID1B, ARID2, ASXL1, ASXL2, ATIC, ATP1A1, AXIN1, B2M, BAP1, BAX, BCL3, BCL6, BCLAF1, BIRC3, BMPR1A, BRAF, BRD3, CAMTA1, CANT1, CASP3, CCDC6, CCNB1IP1, CCND2, CCND3, CCR7, CD209, CD274, CD74, CDH10, CDH11, CDK6, CDKN2C, CDX2, CEP43, CHD2, CHD4, CIC, CLP1, CLTCL1, CNOT3, CNTNAP2, CNTRL, COL3A1, COX6C, CPEB3, CREB3L2, CSF1R, CSMD3, CTCF, CTNND2, CUL3, CXCR4, CYP2C8, DCC, DDB2, DDX10, DDX6, DGCR8, DNAJB1, DNM2, EBF1, EED, EIF3E, EIF4A2, ELN, EML4, EPAS1, EPHA7, EPS15, ERBB3, ERC1, ERG, ETV4, ETV6, FAM131B, FAM135B, FANCD2, FBLN2, FBXO11, FBXW7, FGFR4, FH, FHIT, FKBP9, FLCN, FLT4, FOXP1, FUS, GAS7, GATA2, GNAS, GOLGA5, GRIN2A, GRM3, HLA-A, HLF, HOXA11, HOXA13, HOXC13, HSP90AB1, IDH2, IKBKB, IKZF1, IRF4, JAK2, KAT6A, KCNJ5, KDR, KDSR, KEAP1, KLK2, KMT2C, KRAS, KTN1, LARP4B, LCK, LEPROTL1, LHFPL6, LIFR, LMNA, LMO2, LPP, LRIG3, LRP1B, LSM14A, LYL1, MAP2K4, MDM2, MDM4, MECOM, MET, MITF, MLF1, MRTFA, MSI2, MUC1, MUTYH, MYD88, MYH11, MYO5A, MYOD1, N4BP2, NBEA, NCOA4, NCOR1, NDRG1, NRAS, NRG1, NSD1, NSD3, NT5C2, NTRK1, NTRK3, NUP214, OMD, PAFAH1B2, PATZ1, PAX5, PAX7, PAX8, PBRM1, PBX1, PDCD1LG2, PDE4DIP, PICALM, PIM1, PLAG1, POLE, POLQ, POU5F1, PPARG, PPP2R1A, PPP6C, PRDM1, PREX2, PRF1, PRKACA, PRRX1, PTK6, PTPRD, PTPRT, PWWP2A, RAC1, RAD17, RAD51B, RAF1, RALGDS, RANBP2, RBM15, RET, RGPD3, RHOH, RMI2, ROBO2, ROS1, RPL22, RPL5, RSPO2, SALL4, SBDS, SDC4, SDHB, SDHC, SDHD, SETBP1, SETD1B, SETD2, SFRP4, SGK1, SH2B3, SH3GL1, SLC45A3, SMAD3, SMARCA4, SMARCB1, SMARCE1, SMO, SOCS1, SOX21, SPECC1, SRC, SRSF3, SS18, SS18L1, STAG1, STAT5B, STAT6, STIL, SUZ12, SYK, TAL2, TCF7L2, TENT5C, TERT, TFG, TFRC, TLX3, TMEM127, TMPRSS2, TNC, TNFAIP3, TP63, TPM3, TPM4, TRIM27, TSC2, U2AF1, UBR5, USP44, USP6, USP8, VAV1, VHL, WT1, WWTR1, YWHAE, ZBTB16, ZNF384
Column: 13073_2023_1280_MOESM1_ESM.xlsx-Table_S10-Unnamed_1

Paper: PMC10790422
